Source: Rummagene, which extracts columns of genes from supplementary tables. Genes are given as human symbols even where the study used another organism, and not in the table's order.

Genes (6): APEX1 MGMT MPG NR1H2 OGG1 UNG
Column: ADVS-12-e13893-s001.docx-10-Repair

Paper: PMC12713104
